Paper: PMC5853149
Source: Rummagene, which extracts columns of genes from supplementary tables. Genes are given as human symbols even where the study used another organism, and not in the table's order.

Column: 13059_2018_1405_MOESM9_ESM.xlsx-S7C-Unnamed_15
Caption: and cancer mutation. We found evidence that for 25 tapRNAs the mutation of CTCF (1**9**)  Table S7. List of tapRNAs with mutated CTCF and/or ZNF263 sites. (XLSX 115 kb)
Genes (96): H2AZ1, TOPAZ1, MAP4K3, HPRT1, DIO2, POU3F3, SAP30, EBF1, CYRIB, IRX3, LRATD2, GBX2, DCBLD2, LHX5, STX3, ZFHX3, GLRX5, HOXA6, HOXA1, ZCCHC13, SOX21, RAB30, FUT8, PRKCE, WDR81, HMGA2, SPRY4, ATXN1, RTL1, FOXD2, MTX2, AQP5, GATA2, CREB3L2, FOXP4, AGPAT5, TFAP2A, TRHDE, CCN2, IL7, MEF2C, NR2F1, PNPO, RUNX2, CHRM3, KLF10, EIF1B, POU3F1, SLC35B3, FAM204A, DPYD, FANCL, LIPE, IGF2BP1, ZRANB2, INTS6, TRIL, FOXA2, HOXA11, RSPH3, TENT5C, CHD9, THBS1, HOXA3, EPHA6, EPC1, UBE2H, TBX2, HNF4A, ACP4, PCIF1, MSC, SOCS3, ELL2, ADAMTS9, SDC2, KMT2E, INHBA, SLC7A8, CAMK1G, BLCAP, YTHDF3, IRX5, PREP, CNTN5, CD46, CCNT2, GNAS, HSPA2, RRS1, FAM110B, DLGAP1, NR2F2, DACT3, PDGFRA, CXXC5

Column: 13059_2018_1405_MOESM9_ESM.xlsx-S7D-Unnamed_15
Caption: and cancer mutation. We found evidence that for 25 tapRNAs the mutation of CTCF (1**9**)  Table S7. List of tapRNAs with mutated CTCF and/or ZNF263 sites. (XLSX 115 kb)
Genes (55): TPBGL, DIO2, UBE2H, SPRY4, YTHDF3, WDR81, FAM204A, FAM110B, DLGAP1, EIF1B, ATP6V0D1, FUT8, SLC7A8, STC2, MSC, HSPA2, DCBLD2, PCBP1, GASK1B, ELL2, FOXD2, FANCL, MAP4K3, BLCAP, INHBA, KMT2E, IL7, AGPAT5, CCNT2, CRYBA4, CREB3L2, EBF1, MEF2C, FNDC5, CYRIB, HNF4A, DACT3, EPC1, GBX2, GNAS, GATA2, SLC35B3, UBAC2, ZRANB2, TRIL, STX3, MTX2, CCN2, POFUT3, LIPE, HMGA2, CHRM3, RSPH3, RTL1, PRKCE

Column: 13059_2018_1405_MOESM9_ESM.xlsx-S7E-Unnamed_15
Caption: and cancer mutation. We found evidence that for 25 tapRNAs the mutation of CTCF (1**9**)  Table S7. List of tapRNAs with mutated CTCF and/or ZNF263 sites. (XLSX 115 kb)
Genes (47): CTBP2, CCND2, DIO2, BCL6, TPBGL, NRIP1, DCBLD2, C2, NR2F2, TRIL, GNAS, TFAP2A, EPHA6, FANCL, PHLDA1, HOXA6, MEF2C, YTHDF3, PCDH10, IVNS1ABP, EBF1, HOXA1, IRX3, ZEB2, ATXN7L1, DPYD, HDAC7, HAS2, UBE2H, ZNF503, CHD2, NR2F1, SDC2, STAG2, SPRY4, UBE2D3, ZEB1, HOXA3, IRX5, CDC50A, ELL2, SOX9, ADAMTS9, RRS1, INHBA, KIAA0319L, POU3F3

Column: 13059_2018_1405_MOESM9_ESM.xlsx-S7F-Unnamed_15
Caption: and cancer mutation. We found evidence that for 25 tapRNAs the mutation of CTCF (1**9**)  Table S7. List of tapRNAs with mutated CTCF and/or ZNF263 sites. (XLSX 115 kb)
Genes (99): KIAA0319L, KCND3, COL13A1, STAG2, PGRMC2, SUDS3, RRS1, NRIP1, SOX9, DLGAP1, CHD9, HOXA11, HSPA2, ERRFI1, IVNS1ABP, ST3GAL1, TRIL, IRX3, FOXP4, RAB30, ELL2, GLCCI1, TPBGL, UBE2H, HOXA6, AQP5, ZEB1, ELAPOR2, TFAP2A, UBAC2, KLF10, ZNF503, IRX5, CREB3L2, CHRM3, CDC50A, ZFHX4, EBF1, SAP30, LRATD2, HMGA2, CTBP2, POU3F3, PROX1, ZRANB2, ATXN7L1, DCBLD2, FOXF1, DPH5, BLCAP, PHLDA1, POLG, PRKCE, SLC35B3, MEF2C, FAM204A, ADAMTS9, NR2F1, ZEB2, PCBP1, BCL6, CREM, CHD2, C2, CCND2, TOMM20, DPYD, HOXA1, PCDH10, HOXA3, GAD1, UBE2D3, MAP4K3, CYRIB, EPC1, RTL1, SOCS3, SAP30L, BAIAP2, TENT5C, CCBE1, MSC, RUNX2, FRMD8, GBX2, TSPOAP1, RNPS1, HAS2, EPHA6, KLF3, STC2, CRIM1, RBM38, DACT3, SDC2, HPRT1, TM9SF2, NR2F2, FANCL

Column: 13059_2018_1405_MOESM3_ESM.xlsx-S2A-Unnamed_1
Caption: 665 unique conserved promoters and a total of 626 orthologous coding genes (Additional file **3**)  Table S2. Annotation of pcRNAs. (XLSX 494 kb)
Genes (621): LRFN5, FBXO30, SLITRK3, MMD, CTBP2, SYT16, OTX2, FOXP4, ZNF462, SOX8, IL7, GABPB1, GAPDHS, TGFB2, TSHZ2, CELSR3, GPHN, MAGI2, SLC35B3, LMBR1, VSTM2B, DHH, MCRS1, DCBLD2, GAD1, TRAF7, KIAA0319L, C15orf61, KIF21B, TFAP2A, LOC730098, HOXA3, FMNL1, DNAJC24, KLF14, MTX2, NELFA, RNF7, PIRT, ANKRD13B, GATA2, GNAO1, BCL6, TFAP2D, PPM1B, SPPL2C, STAU2, RBM8A, FOXD3, ITPR1, PIK3R5, CDKL1, H6PD, ZNF652, SPTSSB, SORL1, LLPH, DLX6, SLC20A2, PREP, C8orf48, SAP30L, PGRMC2, NCKAP5L, SLITRK5, NRIP1, SALL3, FEM1A, FOXA2, CD40LG, FUT9, OTX1, INHBA, SIPA1L3, RIC1, BARHL2, MSRA, ARMCX2, FAH, OSTM1, ACR, BCL10, CXXC4, WDR81, SRSF9, SOX3, NDFIP2, ZNF503, SFPQ, SCYL1, PAX9, KLF3, SLC22A5, IRS2, STARD13, WT1, PRKAG2, ADCY6, DEPDC1B, TRIL, CHKA, LRP8, SBNO1, SMARCA1, QRSL1, SYNCRIP, EBF1, ZBTB47, XIRP2, MAP1B, ZFAND3, ATXN7L1, SPTBN1, GLCCI1, RIMS2, RPS24, NEDD1, PIK3IP1, C1QTNF7, MAFG, PRDM2, LMO4, COX10, RBBP6, LIPT2, CCN2, IVNS1ABP, ZMYND8, BAIAP2, BCL2L11, ZFHX4, TENT5C, PRL, NTF3, KIRREL3, HSPA2, PDGFRA, SLC16A9, TDRKH, FMR1, MORC2, INTS6, ST3GAL1, ZMIZ1, ZBTB20, GOSR2, SOX11, MEF2C, NTM, CHCHD1, LPP, NKX2-1, GNB5, CHD2, TTC17, RNF151, UBE2E3, NF1, KLHL14, LRRC17, RAB30, ANKEF1, C10orf71, TNPO1, SIPA1L1, HMGA2, IRS4, TENM1, CREB5, PCIF1, ZNF687, MSX1, VRK1, MFF, BRINP3, DBX2, USP25, RABGAP1L, HOXA6, FGF10, PTBP2, SHROOM3, NKX1-2, GSKIP, KATNAL1, SMIM19, JAG1, SNTG1, LHX1, PTPRC, KCND3, ERRFI1, UBR4, DBH, SIX3, PRR15, TMEM140, GASK1B, MBD5, WIPF1, RSPH3, KCNJ3, FAM86B1, GPR45, HOXA1, MORC1, DHX15, PAQR9, LRATD2, ZNF280D, TBC1D21, MRPL23, UCHL1, ATP6V0E2, PNMA2, SPRING1, GLCE, CXXC5, MORF4L2, BEST3, BAZ2B, HOXA11, FLVCR1, POLG, H3-3A, MAPK6, NPSR1, FZD10, APPBP2, SUDS3, LIPE, SLC35B1, SMC2, POU2F2, KCNJ10, IRX5, ZEB1, SETD1B, BIN1, IGF2BP1, STARD5, CALM2, LMX1B, USP38, DIO2, DIPK2B, FOXH1, PTPRT, TSPYL2, TMEM268, USP46, ATP6V0D1, KCNRG, ARRDC3, KDM2B, RHOF, TENM3, INSIG1, MSC, PDX1, NOVA1, ADAMTS9, MCF2L, CYRIB, CACNG2, ENO4, TMEM25, ANKRD45, CDC50A, MYH7, LRRC3B, CNTN5, ZIC4, TCL1A, MVB12B, KIZ, HPRT1, RAB11B, ALKBH3, PROK2, REV3L, TAFA2, GATA6, UBE2H, TENM2, HOXB5, NHSL3, CBARP, TATDN1, HOXB2, UBASH3B, PRSS48, MID1IP1, CRLS1, RBM3, USP27X, SH3RF1, CREB3L2, CYP2D6, NR3C1, CSE1L, CAMK1G, CREM, TAC4, FAM181A, FRYL, FNDC5, MKLN1, YTHDF3, DNAAF5, ACTR1B, SORBS2, GADD45G, PLEKHA6, GJD2, SOX2, PMEPA1, AK4, MGAT4C, MARCHF7, GBX2, TOMM20, USP29, PPP1R16A, FAM20C, AGPAT5, B4GAT1, SLC18A2, ZFHX3, BLCAP, MYCBP, PCDHA3, DPH5, CHD9, ZBTB38, ZNF496, MYADML2, ATP5MG, GPR155, CTXN2, EDRF1, SOCS3, EGR3, SERTAD4, CYP1B1, PNPO, C1GALT1, TRIM37, USP43, TM9SF2, GBP6, HCCS, PPARA, DCX, RRAGC, PRDM16, TOPAZ1, STC2, HNF1A, RUNX2, MAP4K3, ESYT1, THBS1, SYNJ1, SELENOT, CACNB2, TPCN2, SIX2, TMEM108, ELAPOR2, DDHD1, WNT7B, EPC1, FZD6, BAHCC1, ZBTB44, RRS1, ZBTB37, ARID4A, PPP3CB, LMO3, H2AZ1, SETD5, ZNF593, CGN, BBX, HSPH1, INVS, FOXD2, TMEM106A, DENND4A, HOXD1, RNPS1, POU3F1, GALNT7, SPRY4, TENM4, FOXF1, NETO1, PHF21A, PRKCE, RTL1, TAPT1, LMF1, ATP5PO, ATXN1, TBL1XR1, ID2, POFUT3, MYOCD, GALNT3, EVA1A, UAP1, GPC5, CHRM3, CCNT2, CCND2, NFE2L2, CCDC91, COPB2, CETN3, HIVEP3, ANKHD1, EPHA6, RFX3, NIPBL, PTCH1, IL17B, RERE, DAP3, SLC3A2, CRYBA4, FANCL, ELL2, ZEB2, EDNRB, POU3F3, NR2F1, EHF, MAN1A1, SGMS1, RASGRP3, EVX1, ANXA1, CRIM1, NFIB, MARCKS, MAP3K2, CTDSPL, ID4, PCDH10, COL13A1, UBE2D3, NR2F2, SOX21, ONECUT1, C2, UNC5C, LENG8, CASZ1, TBX2, HSD17B12, DDN, PCDHA13, HAS2, FAM124A, CD46, TGIF2, STX3, HNF4A, JMJD7, MEOX2, PCSK6, MYT1L, FAM204A, BHLHE40, LHX5, NCALD, CAMSAP1, ASH1L, RPS7, EIF1B, TPT1, AFDN, KMT2E, PCDHA5, SMUG1, STAG2, GOLM2, PROX1, FZD8, TRHDE, ILF3, KCNAB3, PEX5, MEIS1, VSIG4, BRD4, GNAS, TMEM67, C2orf69, GLRX5, ZC3HAV1L, ARHGEF2, RBM38, DACT3, TOMM40, TSPOAP1, HOXA13, FGF12, SMG1, IRX3, HAND2, DPYD, GPR141, NR6A1, IL4I1, TPBGL, ANKRD11, B3GNT2, FRMD8, LY86, SOX4, CXCR3, CBLN1, FANCF, CSNK1D, GLYCTK, DIO3, FOXI1, RUNDC3A, AFF2, CALB2, PITX2, SIK3, PIP5K1B, TLE1, ICA1, SAP30, FUT8, SDC2, FN1, ORC4, LIF, SH3BP1, MIEN1, MTPN, TSPYL4, SWAP70, DCTN1, KLF10, ARSA, TCF20, TMEM147, GRHL2, NKX2-3, SOX9, HR, PKHD1, APTX, SATB2, VEGFA, HOXB3, PHB2, SEMA5A, TMEM161B, SEMA4C, U2SURP, WDR36, RSKR, LRRC1, DMRTA2, PEX5L, KPNA1, DUSP4, AQP5, ZRANB2, PIK3R1, TSSK1B, EPB41L4A, TRAM2, DNM3, ZCCHC13, ZNF689, KLF4, HELZ, UBAC2, FAM110B, TET2, HAO2, PCBP1, COX20, IGF2, CCBE1, TMEM11, RAB11FIP2, RFX2, CHRM2, SLC30A5, DLGAP1, PHLDA1, BTRC, SIX6, STT3A, INO80D, PRR5L, HDAC7, ZNF775, APBB2, TOPORS, ZNF32, NUP54, ZNF644, ATP2C1, MMS22L, EMX2, PAXBP1, SLC7A8, EXOC1, PAM, ACP4

Column: 13059_2018_1405_MOESM3_ESM.xlsx-S2A-Unnamed_2
Caption: 665 unique conserved promoters and a total of 626 orthologous coding genes (Additional file **3**)  Table S2. Annotation of pcRNAs. (XLSX 494 kb)
Genes (620): LMBR1, CSE1L, HAS2, HOXD1, CASZ1, SLC3A2, KCND3, GOSR2, IL17B, DCTN1, CNTN5, LLPH, KLF4, NCALD, GPR155, KIRREL3, PPARA, UNC5C, GATA2, HOXA6, PNMA2, FGF10, ZBTB20, SERTAD4, SPTBN1, UBE2D3, DNAAF5, ZFHX4, EDRF1, TET2, RASGRP3, NFE2L2, GOLM2, POU2F2, CETN3, PLEKHA6, RBBP6, CACNB2, GPHN, TTC17, MAP1B, NTM, MORF4L2, HAND2, ZNF652, SIPA1L3, SRSF9, OTX1, MCF2L, TAC4, USP38, LENG8, LRFN5, MARCKS, ZNF689, TRIM37, RAB11B, NCKAP5L, PTPRC, DBX2, ZIC4, BLCAP, KMT2E, BRINP3, LHX5, IRS2, C15orf61, SMIM19, KLF14, TLE1, EGR3, CGN, MORC2, AQP5, TRIL, MKLN1, HOXA1, SLC18A2, PCIF1, NDFIP2, BCL2L11, POU3F3, USP43, KLHL14, RIMS2, USP25, FAM110B, PHLDA1, ARHGEF2, MTPN, PITX2, TGFB2, SEMA4C, CCNT2, APBB2, HOXA3, GLCCI1, GABPB1, KIZ, MIEN1, TENM3, PRKAG2, MAPK6, JMJD7, MID1IP1, TSPYL2, BAHCC1, VSIG4, DCX, RABGAP1L, BCL10, CELSR3, C2orf69, IRX5, ANKHD1, H6PD, MEF2C, RSPH3, INO80D, TENT5C, AK4, MYT1L, GADD45G, FMNL1, FAM204A, SLC35B3, GALNT3, NELFA, PRDM16, SOX21, TENM4, NKX2-1, HPRT1, HDAC7, RUNX2, THBS1, KLF3, PCDH10, CCBE1, VSTM2B, BIN1, PIK3R1, LHX1, FBXO30, PTPRT, SFPQ, ZNF462, MFF, SORL1, SPTSSB, CTXN2, TMEM147, CHD9, PRL, CREB5, LIF, H2AZ1, PHF21A, ZFHX3, MRPL23, ILF3, PAX9, TBC1D21, LRATD2, NR3C1, LMO4, WT1, MSX1, PIK3R5, TPCN2, PROX1, SPRY4, CXXC4, WDR81, SHROOM3, ZNF32, OTX2, ZNF280D, CRIM1, GAPDHS, ZMIZ1, KATNAL1, CALB2, GBX2, VRK1, MAP3K2, HOXA11, BRD4, DAP3, NUP54, FZD6, PTBP2, WIPF1, INHBA, TATDN1, TMEM25, MCRS1, ARMCX2, NHSL3, ID2, FAM86B1, COX20, EPHA6, FRYL, SLC7A8, TOPAZ1, APPBP2, ATXN1, HCCS, FOXD3, FZD8, GSKIP, POLG, PPP3CB, PTCH1, U2SURP, ANKRD11, OSTM1, SMUG1, RBM3, VEGFA, LIPE, TCF20, B3GNT2, CTDSPL, ZMYND8, BBX, PPP1R16A, HSPA2, KCNRG, NPSR1, PIRT, PCDHA13, FAM124A, HOXB5, SH3RF1, TPBGL, C2, GNB5, ELL2, ZCCHC13, ATXN7L1, PEX5L, SLC22A5, EHF, GBP6, ZNF496, ACTR1B, PAM, IL7, LMX1B, ICA1, UBE2H, DLX6, CHD2, BARHL2, ARID4A, BEST3, GPR45, ADCY6, SIX2, TENM1, UAP1, ESYT1, PMEPA1, HR, PRDM2, SBNO1, ANKRD45, CRLS1, PGRMC2, FAM181A, SLITRK5, ATP6V0E2, CREB3L2, TMEM140, INTS6, PCSK6, PAQR9, XIRP2, KCNJ3, ELAPOR2, GATA6, PHB2, MGAT4C, SMG1, MMS22L, EDNRB, FLVCR1, DNAJC24, RNF151, IRX3, INSIG1, ARRDC3, ATP5MG, RNPS1, EPC1, TAPT1, CHKA, CAMSAP1, TENM2, TRHDE, PREP, RAB30, ATP2C1, MAP4K3, CRYBA4, WNT7B, SLITRK3, CACNG2, SH3BP1, ONECUT1, CCN2, CDKL1, LMO3, CCND2, TFAP2D, ZNF593, LRRC17, TAFA2, GAD1, FOXP4, NR6A1, NTF3, UCHL1, PIP5K1B, HAO2, TRAM2, SIX6, DHH, GRHL2, ORC4, TMEM108, CDC50A, GPC5, ACP4, SALL3, DENND4A, ZEB1, DDN, DCBLD2, SOX8, MVB12B, CD40LG, RNF7, FOXF1, YTHDF3, SATB2, SAP30L, HSPH1, CHN2, TBL1XR1, DIO3, BHLHE40, SPPL2C, ZBTB47, RHOF, LRP8, C1QTNF7, AFF2, C8orf48, MARCHF7, USP46, SIX3, SYNJ1, SIPA1L1, PROK2, PNPO, KCNAB3, TMEM268, USP27X, BCL6, PDGFRA, MEOX2, PEX5, TSPYL4, RBM8A, ENO4, NFIB, BAZ2B, SWAP70, ANXA1, CSNK1D, ZNF503, HIVEP3, PRR5L, FOXH1, COPB2, SORBS2, RERE, NF1, MYH7, APTX, PCDHA3, AFDN, SLC35B1, POU3F1, H3-3A, SEMA5A, RAB11FIP2, TMEM106A, FNDC5, NETO1, LMF1, REV3L, KLF10, HNF4A, LRRC1, INVS, DACT3, SUDS3, LY86, MAFG, FGF12, ANKRD13B, GLYCTK, PPM1B, C10orf71, STARD13, NKX2-3, NR2F2, SMARCA1, CREM, DPH5, FEM1A, EVX1, CXCR3, SNTG1, DIO2, DDHD1, ARSA, SDC2, FN1, UBASH3B, MTX2, STAU2, MBD5, AGPAT5, UBE2E3, KIF21B, KCNJ10, POFUT3, DNM3, USP29, SOX3, FOXI1, TNPO1, HSD17B12, ERRFI1, JAG1, ZNF644, FAH, GPR141, EPB41L4A, FOXA2, EVA1A, FZD10, PKHD1, SLC30A5, TFAP2A, SLC20A2, EIF1B, LRRC3B, SETD1B, SPRING1, SOX2, CAMK1G, CCDC91, ZFAND3, NR2F1, CBARP, STT3A, GNAO1, FANCL, STAG2, RUNDC3A, C1GALT1, DLGAP1, ACR, NRIP1, TSSK1B, ZC3HAV1L, NEDD1, GJD2, CYP1B1, SIK3, FAM20C, GLRX5, DMRTA2, RFX2, DIPK2B, MORC1, GNAS, CTBP2, SELENOT, SYNCRIP, MMD, CXXC5, SCYL1, ASH1L, DUSP4, ZRANB2, TMEM67, ATP6V0D1, FANCF, TSHZ2, CALM2, MYOCD, DPYD, RBM38, FUT9, CHCHD1, EXOC1, MYADML2, COX10, FRMD8, ZBTB37, ZBTB38, RIC1, EBF1, SLC16A9, SAP30, GASK1B, TCL1A, ZBTB44, IGF2, FUT8, TDRKH, ALKBH3, GALNT7, PIK3IP1, RSKR, PCBP1, QRSL1, NOVA1, BTRC, SETD5, SGMS1, ID4, FMR1, ANKEF1, NIPBL, ATP5PO, HELZ, PDX1, DBH, ITPR1, RRS1, CYP2D6, STARD5, TOMM20, IGF2BP1, STC2, ZNF775, KDM2B, FOXD2, TPT1, TOMM40, RPS7, RPS24, SYT16, TM9SF2, CD46, RRAGC, UBR4, TRAF7, PRSS48, MSC, NKX1-2, HMGA2, LIPT2, ADAMTS9, TGIF2, ST3GAL1, LPP, BAIAP2, ZEB2, IVNS1ABP, HOXB3, MAN1A1, PAXBP1, EMX2, RTL1, DHX15, HOXB2, TMEM11, COL13A1, CYRIB, CBLN1, RFX3, PRR15, CHRM3, PCDHA5, TOPORS, PRKCE, DEPDC1B, UBAC2, WDR36, IL4I1, MSRA, TBX2, SOX4, STX3, HNF1A, KPNA1, TMEM161B, GLCE, SMC2, KIAA0319L, MEIS1, IRS4, CHRM2, MYCBP, ZNF687, TSPOAP1, SOCS3, MAGI2, SOX9, SOX11, HOXA13

Column: 13059_2018_1405_MOESM8_ESM.xlsx-S6D_Number_expressed_per_study-Unnamed_2
Caption: in tumours compared to normal tissues (Additional file 4: Figure S17a and Additional file **8**)  Table S6. Metanalysis of pcRNA expression across different cancer studies. (XLSX 190 kb)
Genes (197): PCIF1, PHB2, BRINP3, SLC22A5, MEF2C, SH3BP1, PMEPA1, VSIG4, HAND2, PRR15, HOXA11, REV3L, PROK2, SATB2, PCBP1, INHBA, ARID4A, ZNF462, NCKAP5L, FOXP4, DIPK2B, FUT9, SIPA1L1, SALL3, KATNAL1, CRIM1, DIO2, DNM3, RHOF, FAM204A, USP27X, DLX6, HOXD1, SOX8, LMF1, CAMK1G, NFE2L2, TFAP2A, FOXD3, YTHDF3, GATA2, SETD5, VRK1, ZBTB47, INTS6, EMX2, HOXB2, TFAP2D, TRAM2, SERTAD4, ICA1, USP46, FOXF1, SEMA4C, DLGAP1, NR2F1, KCND3, AFDN, PCDH10, UNC5C, KIF21B, MAGI2, SLC16A9, WT1, GNB5, TGIF2, HOXA13, FZD10, CHRM3, ZBTB37, RUNDC3A, IGF2, CD40LG, ZBTB44, MFF, SGMS1, GATA6, FEM1C, LRFN5, SORBS2, SLC3A2, FANCL, ADAMTS9, GPC5, KCNAB3, PRL, SEMA5A, INSIG1, SYT16, HNF4A, IL17B, NELFA, POFUT3, EPB41L4A, EDRF1, DIO3, WDR81, RAB30, SOX4, SMUG1, FLVCR1, LOC728743, TBC1D21, BAZ2B, ATP6V0E2, SIX2, TCL1A, ILF3, BIN1, ALKBH3, KLF14, NR2F2, ZMIZ1, MAFG, DACT3, MRPL23, POU3F3, ZMYND8, SLC35B3, FGF10, SOX21, TDRKH, INS-IGF2, PRKCE, RAB43, ANKHD1, LRP8, ACAD11, MKLN1, STARD5, INO80D, FOXI1, HOXA3, BEST3, IRX5, TRHDE, CTDSPL, CHD2, PNPO, SELENOT, KLF3, DPYD, BAHCC1, HIVEP3, FRMD8, RAB11FIP2, SRSF9, MORC2, MAP4K3, TPT1, PAXBP1, GABPB1, MTX2, ZEB1, STAU2, TENT5C, SWAP70, USP25, SYNJ1, FAH, TMEM161B, TCF20, SLITRK5, ZNF775, GNAO1, ACTR1B, SOX3, GNAS, NEDD1, SYNCRIP, MAP3K2, CREB5, POU2F2, DCTN1, MSRA, FOXD2, PIRT, HPRT1, ZNF503, SORL1, PPP3CB, QRSL1, PRDM16, ZFHX4, FOXA2, SIX3, PEX5L, MORF4L2, ITPR1, KCNRG, HOXB5, ASH1L, ZNF496, SPPL2C, WNT7B, NKX2-1, BAIAP2
